Source: Rummagene, which extracts columns of genes from supplementary tables. Genes are given as human symbols even where the study used another organism, and not in the table's order.

Genes (10): CD7, IL7R, CD19, PTPRC, CD8A, CD22, FOXP3, NCAM1, FCGR3B, CD4
Column: jptm-2026-07-27-Supplementary-Table-S2.pdf-0-Unnamed_0

Genes (5): CD68, CD8A, CD163, PTPRC, CD4
Column: jptm-2026-07-27-Supplementary-Table-S2.pdf-1-PD-1_CD279

Genes (5): NF1, BRCA1, BRCA2, TP53, ERBB2
Column: jptm-2026-07-27-Supplementary-Table-S3.pdf-0-Name

Paper: PMC13586485
